Paper: PMC5756662
Gene lists read by software from the paper's tables and supplementary files (Rummagene). Names were converted to human gene symbols, whatever the organism studied; row order is not kept.

Column: 1701393_TablesS1_to_S4.xlsx-Table_S1-Unnamed_1
Caption: http://advances.sciencemag.org/cgi/content/full/4/1/e1701393/DC1
Genes (170): WDR18, UGGT1, RAE1, RAB2A, PABPC4, RPS15A, G3BP2, RPL17-C18orf32, AARSD1, EEF1E1, OTUB1, GABARAPL2, MAPK3, TRA2A, EXOSC2, NME4, UBE3A, NSF, PM20D2, RPS24, HADHB, FRA10AC1, RBM39, TMED10, LARP7, DNAJA2, DNMT1, RNF2, SNU13, NUP54, VPS35, SEC22B, LCK, MPZL1, NDUFV2, PPP3CA, PSMD14, MTREX, SRP68, CLUH, POLDIP2, UBE2S, DPP9, ARPC5, HOMER1, GLUD1, NOP58, KPNA4, TFCP2, QTRT2, TACO1, CYC1, NOP56, TRMT6, DHX15, ADSL, CDK4, RPL24, PRKCSH, DSTN, RPL10A, WDR26, ACTR2, CORO1C, AP1B1, RPS19, RACK1, MCTS1, GLUL, TNPO1, AMPD2, ARPC3, KPNA2, RPL36, BUB3, CAD, SMU1, CKAP5, WDR77, PRPS1, RPS25, KARS1, PRMT5, NOB1, PSMD3, COX4I1, CCAR2, CDC73, BID, RPRD1A, NUDT5, XRCC6, CDK1, UNG, SNRNP200, SRPK2, CDC37, EIF4G2, EZR, TSLIG3A, TRIP13, PRPSAP1, DHTKD1, RPL19, ARPC1B, RDX, SHMT1, ELP1, CCT7, DCTN1, PABPC1, NIPSNAP1, RPP30, RPL11, EMC8, SNRPB2, PALLD, EIF5, PSMD13, PAFAH1B1, CSNK2A1, RTN3, WDFY1, SEPTIN7, CTH, PPP1CC, PLAA, MED15, PSME1, TOMM70, VAPA, CANX, RPL27, NAA10, PLIN3, CEP41, CTSC, CS, RPS10-NUDT3, PYCR1, DCTN2, KPNA3, WDR1, LSM12, PRMT1, DYNC1LI1, RPL10, RPA2, NOP2, TMA16, PGAM5, RING1, CPSF1, IGF2BP3, WDR82, ABCE1, BCS1L, PYCR2, RECQL, TP53, RPL22, PIP4K2A, CDK2, U2AF2, PPP3CB, PPP3CC, CELF1, RPN1, PRPSAP2, TMEM263

Column: 1701393_TablesS1_to_S4.xlsx-Table_S2-Unnamed_1
Caption: http://advances.sciencemag.org/cgi/content/full/4/1/e1701393/DC1
Genes (209): DNAJA1, APEX1, CLIC1, PTGES3, TPI1, COTL1, RAE1, HNRNPM, FLNA, EEF2, RACK1, CTNNBL1, CLGN, IDE, PSMD1, MTCH2, PSMC2, ATIC, HLA-C, ECHS1, HMGB1, MICALL1, MAPK3, EIF3B, TRIM28, AIFM1, RPS18, EIF4G1, HSD17B4, WARS1, EPPK1, LIMS1, TP53, RPS15A, LMAN1, SNRPB2, HSPA4, UAP1, UBA2, STOML2, UCHL1, BAG2, PGAM1, S100A10, CKAP5, ABI1, CAPZA1, PLS3, CDC37, RAB2A, NAP1L1, ANXA5, GRSF1, OTUB1, EIF3A, PLEC, DDOST, MRPL42, NOP58, VPS35, EIF3G, ARFGAP1, XRN2, RDX, GIPC1, NOMO1, DYNC1LI1, RHOA, CANX, ELOB, VPS4B, PACSIN3, SBDS, HNRNPAB, PCMT1, TALDO1, UPF1, OSBP, DUT, USP14, GSTP1, NAE1, SAE1, ADRM1, HADH, SQSTM1, PDLIM5, KARS1, RALY, GDI1, DNAJC7, CHORDC1, SAMD4B, WDR26, CDK4, NDUFS2, DCTN1, PPIF, PRDX6, IRF2BP2, RPLP0, PPP1CA, YARS1, CLCC1, PPP1CB, RBM14, SMARCC1, MACROH2A1, LRRC47, AARS1, RCC1, GSPT1, RUVBL2, SUGT1, SLC3A2, CBR3, EXOSC9, FKBP4, SCAMP3, PPA2, MSN, RBM39, HLA-B, CS, HLA-A, XRCC6, PPP3CA, CSRP1, TRIP10, WDR18, PSMC3, RANBP1, RPN1, WDR43, RAB1B, RBM4, APRT, RPL10, ARL3, PLS1, AK1, RPS20, TARDBP, EIF2S2, USP5, STUB1, PRMT1, RPS16, DYNC1I2, RBBP4, FLG2, PUF60, MYH9, PABPC1, CYB5R3, EMC1, PRIM2, NHLRC2, CPPED1, RNH1, CEP55, KPNB1, YWHAH, EZR, LAGE3, SBSN, VPS29, EDC4, PRDX5, CSRP2, RPL12, CKB, PNPO, RAC1, RUVBL1, LTA4H, PRMT5, TARS1, RCC2, DSC3, RPL27, UQCRHL, UBA6, PSMC1, HMGCS1, EIF2S1, BAG6, FAU, PPID, RANBP3, IQGAP1, RPL11, PITPNB, WDR1, HNRNPA3, VAPA, TRIP13, PSMD2, TBL3, UBE2D3, G3BP2, EPB41L2, NAP1L4, HNRNPD, G3BP1, RPL35A, CBR1, SLC1A5, SRM
